Paper: PMC10360202
Source: Rummagene, which extracts columns of genes from supplementary tables. Genes are given as human symbols even where the study used another organism, and not in the table's order.

Column: fnins-17-1219299.pdf-3-Abbreviation
Genes (7): APOE PTK2B TREM2 BIN1 PICALM CLU KL
